Paper: PMC11825370
Gene lists read by software from the paper's tables and supplementary files (Rummagene). Names were converted to human gene symbols, whatever the organism studied; row order is not kept.

Column: 44161_2024_593_MOESM2_ESM.xlsx-Supplementary_Table_1-Suppl_Table_1_Sequences_of_siRNAs
Genes (63): AKT1 CLK1 HIPK3 RIPK4 GSK3B PLK2 CDK15 MAST4 BMX ROCK2 PKN1 MAP4K5 PIM1 PKN2 RPS6KA1 STK38L MARK4 EIF2AK2 MAP4K4 LIMK2 BCR MAPK8 PAK2 AAK1 SNRK AKT3 NEK9 CLK2 HIPK1 MAP2K3 IRAK1 DAPK1 MKNK2 PAK6 ROCK1 JAK1 CDK9 NRBP1 ABL2 RPS6KA3 PDK1 PIM3 MAPKAPK2 TRIO MAP3K9 STK24 SMG1 LATS2 CDK4 PKD2 NLK SRPK1 SLK PRKDC PKN3 MAP2K1 HIPK2 MAP3K11 PTK2 PRKAA1 AKT2 LATS1 STK25

Column: 44161_2024_593_MOESM2_ESM.xlsx-Supplementary_Table_2-Suppl_Table_2_Sequences_of_primers_for_PCR
Genes (58): MAPK8 MKNK2 CDK9 BMX MARK4 STK38L GSK3B IRAK1 AKT1 LATS1 PKN1 PAK6 NLK PKN3 MAP4K4 LATS2 ROCK1 SRPK1 STK24 PRKDC RPS6KA3 HIPK3 AAK1 PTK2 NEK9 ROCK2 MAP3K9 EIF2AK2 TRIO PIM1 AKT3 CDK4 STK25 MAP3K11 RIPK4 PKN2 PIM3 SMG1 BCR SNRK ABL2 PAK2 PLK2 AKT2 PRKAA1 CLK2 SLK MAST4 MAP4K5 LIMK2 PKD2 PDK1 NRBP1 CLK1 HIPK2 DAPK1 HIPK1 JAK1

Column: 44161_2024_593_MOESM3_ESM.xlsx-Fig_1-Unnamed_1
Genes (11): CCL2 JUNB FOSB SELE VCAM1 JUND FOS JUN FOSL2 FOSL1 ICAM1

Column: 44161_2024_593_MOESM3_ESM.xlsx-Fig_2-Unnamed_1; 44161_2024_593_MOESM3_ESM.xlsx-Fig_5-Unnamed_1
Genes (6): VCAM1 ICAM1 CCL2 FOSB SELE FOS

Column: 44161_2024_593_MOESM3_ESM.xlsx-Extended_Data_Fig_2-Unnamed_1
Genes (69): CDK15 CDK9 PKN1 EIF2AK2 MAP4K5 BMX MKNK2 NLK PRKAA1 HIPK3 ROCK1 PKN3 PRKDC MAP2K3 STK24 PKN2 STK38L CLK2 CCL2 RIPK4 HIPK2 AKT1 FOSB SLK PDK1 MAPK8 FOS LATS1 NRBP1 PAK2 ABL2 MAP2K1 AKT3 RPS6KA1 MAP3K9 PLK2 PIM3 ICAM1 CDK4 AKT2 MAP3K11 ROCK2 TRIO PAK6 MARK4 SELE LATS2 VCAM1 PKD2 SMG1 AAK1 MAST4 MAP4K4 PIM1 SNRK LIMK2 NEK9 BCR JAK1 HIPK1 DAPK1 PTK2 IRAK1 STK25 RPS6KA3 GSK3B MAPKAPK2 SRPK1 CLK1
